Paper: PMC7898907
Source: Rummagene, which extracts columns of genes from supplementary tables. Genes are given as human symbols even where the study used another organism, and not in the table's order.

Column: Table_3.docx-0-GCTFs
Caption: correlation analysis and all GCTFs were positively correlated with the corresponding PIGs except BMP7 (**Supplementary Table 3**)  Click here for additional data file
Genes (21): CCND2, CD74, CIITA, EOMES, ETS1, FOXP3, GATA3, IKZF1, IRF1, IRF4, MAF, MEF2C, POU2F2, PRDM1, RUNX3, SP140, SPI1, SPIB, STAT4, STAT5A, TRIM22
